Source: Rummagene, which extracts columns of genes from supplementary tables. Genes are given as human symbols even where the study used another organism, and not in the table's order.

Genes (9): ACAD10, CDC42BPG, DDX39B, HECTD4, NFKBIL1, OGFR, PCNX3, SLC15A2, SLC2A9
Column: 438_2017_1394_MOESM7_ESM.xlsx-Table_S3_ESM_7-Unnamed_3
Caption: Supplementary material 7 (XLSX 17 KB)

Genes (55): A1CF, ABCG2, ACVR1B, AP5B1, ATXN2, B3GNT4, BAZ1B, BCAS1, BCAS3, BCL6, CACNA1S, DPEP1, ETV5, GBA1, GCKR, GNAS, HNF4G, IGF1R, IGFBP5, INHBC, KBTBD2, KBTBD8, KCNQ1, LPP, LRIG1, LRP2, MECOM, MPPED2, NFAT5, NFATC1, NFKB1, PAX8, PDZK1, PRKAG2, PTPRO, RNF32, RREB1, RSPO3, SDCCAG8, SFMBT1, SHROOM3, SIPA1L3, SKIL, SLC14A2, SLC16A9, SLC22A11, SLC22A12, SLC2A9, TMEM171, TSPAN9, UBE2Q2, UMOD, VEGFA, WDR72, WNT7A
Column: 438_2017_1394_MOESM9_ESM.xlsx-Sheet1-Unnamed_2
Caption: Supplementary material 9 (XLSX 93 KB)

Paper: PMC5854719
